Paper: PMC11627550
Source: Rummagene, which extracts columns of genes from supplementary tables. Genes are given as human symbols even where the study used another organism, and not in the table's order.

Column: NIHMS2032510-supplement-Suppl_data_for_Fig_5.xlsx-Figure_5_B-Symbol
Genes (48): ABI3BP, ADAM19, ADAMTS8, ADAMTSL3, BCAM, CDON, COL1A1, COL22A1, COL28A1, COL6A1, COL6A2, COL6A6, CPN2, DST, ECM2, EGFLAM, EYS, F12, F13A1, F7, F9, FLRT2, FRAS1, GPLD1, HPSE2, IMPG1, ITIH2, LAMA4, LAMC3, LMAN1, MMP11, MMP14, MMP26, MMP27, MMP3, MUC4, MUC5B, MUC6, PRG3, RTN4RL2, S100A7, TECTA, TGM4, TNFRSF11B, TNXB, VCAN, ZP1, ZP2
